Paper: PMC9293659
Gene lists read by software from the paper's tables and supplementary files (Rummagene). Names were converted to human gene symbols, whatever the organism studied; row order is not kept.

Column: main.nxml--Protein_partner
Caption: the lowest was observed in AML (36%) (Figure 5C). These alterations in 17 mutual (**Table 3**)  Significant co-occurring protein partners of the ALK gene signature were obtained using cBioPortal for cancer genomicsEML4KRT74SEC16ATNFRSF8MTIF2PTPRJPTPRBPTPRGPLCG1EPHA1JAK2SHC3FBXO24JAK3MYBPC2EPHB3ZC3HC1
Genes (17): EML4, EPHA1, EPHB3, FBXO24, JAK2, JAK3, KRT74, MTIF2, MYBPC2, PLCG1, PTPRB, PTPRG, PTPRJ, SEC16A, SHC3, TNFRSF8, ZC3HC1
